Source: Rummagene, which extracts columns of genes from supplementary tables. Genes are given as human symbols even where the study used another organism, and not in the table's order.

Genes (47): ARHGAP11B, BMP2, CALB2, CHAT, CRYAB, CUX2, DCX, DLG4, DLX1, EGFR, ENO2, EPHA2, FEZF2, FGFR1, GAD1, GRIA2, HES3, HES6, HOPX, LAMP5, LMO4, LYN, MAP2, MKI67, NES, NEUROD4, NEUROG1, NRXN1, PAX2, PPP1R17, RBFOX3, SATB2, SLA, SLC17A6, SLC17A7, SLC32A1, SLC6A3, SOX11, SOX2, SOX21, SSTR2, STMN2, SYN1, SYN2, SYP, TH, TUBB3
Column: GBB-25-e70071-s004.xlsx-Sheet1-Unnamed_1

Genes (47): ABCA8, ARSJ, BICDL1, CCKBR, CFTR, COL4A3, DLG2, DOCK8, EPAS1, EYS, GABRA4, GABRB1, GPC5, HAND2, HGF, HLA-DPB1, HOXA13, HPSE2, IGF1, IRX3, ITPR3, KCNQ3, KCNQ5, KIF6, LAMP5, MAB21L1, MYBPC1, NPPC, PCDH11X, PITX1, PLP1, PTPN5, QNG1, RGS9BP, RSPO4, SHISA6, SHOX2, STX3, TBX15, TBX5, THNSL2, TMC5, TYW1B, WNT2B, ZDHHC23, ZNF469, ZNF525
Column: GBB-25-e70071-s006.xlsx-NPCs_FDR_05_Log2fold_1-Supplementary_Table_S4_Differentially_Expressed_Genes_in_NPCs

Genes (878): A4GALT, ABCA8, ABCB11, ABCB5, ABCC9, ABRAXAS1, ACADL, ACCS, ACE, ACSBG1, ACTC1, ACTG2, ADAM28, ADAM33, ADAMTS1, ADAMTS17, ADAMTS5, ADAMTS8, ADAMTSL2, ADAMTSL5, ADCY8, ADGRA2, ADGRD1, ADGRG2, ADRA2C, ADTRP, AGTR2, AIPL1, AKAP19, AKR1C1, AKR1C2, ALLC, ALX1, AMMECR1, AMPD3, ANKFN1, ANKRD34C, ANKRD35, ANKRD63, ANO2, ANOS1, ANXA2, ANXA3, APLNR, APOC1, APOE, APOL1, APOL6, AQP1, AQP3, ARHGAP10, ARHGAP25, ARHGAP42, ARHGAP45, ARHGAP6, ARMC3, ARSI, ASCL1, ASPM, ASPN, ASS1, ASTN1, ATP11C, ATP13A5, ATP6V1C2, ATP6V1G3, AVPR1A, AZGP1, B3GNT7, B3GNT9, B4GALT1, BAIAP2L1, BAMBI, BBOX1, BCKDHB, BCO1, BEST1, BGN, BHLHE22, BIK, BMP2, BMP4, BNC2, BNIP5, BRINP3, BSX, C3orf80, C5AR1, C5orf58, C6orf132, CA8, CACNA2D4, CADPS2, CALCA, CALCB, CALD1, CASP4, CAV1, CAV2, CAVIN1, CBLN1, CBLN4, CCBE1, CCDC141, CCDC190, CCDC3, CCDC33, CCIN, CCL2, CCN1, CCN2, CCNO, CD164, CD55, CDC20B, CDC42EP5, CDCA7L, CDH17, CDH20, CDH6, CDHR1, CDIN1, CDKN2A, CEBPA, CENPF, CERKL, CFAP45, CFAP47, CFAP74, CFH, CFI, CFTR, CGA, CGNL1, CHN2, CHRDL2, CHRNB4, CHST9, CIMAP3, CKM, CLCN5, CLCNKB, CLDN1, CLDN19, CLDN23, CLDN3, CLEC19A, CLIC6, CLMN, CNFN, CNGA3, CNGA4, CNKSR3, CNN1, COBLL1, COL12A1, COL14A1, COL15A1, COL18A1, COL1A1, COL22A1, COL26A1, COL2A1, COL3A1, COL4A3, COL4A4, COL4A5, COL5A1, COL6A3, COL8A1, COL8A2, COL9A1, COL9A3, COLEC12, COLGALT2, CP, CPLX3, CPXM2, CPZ, CRABP1, CREB3L2, CRH, CRIP1, CRPPA, CRX, CSF1R, CSPG4, CST2, CTSV, CXCL14, CYB5R2, CYBB, CYBRD1, CYP2S1, CYP4F22, CYSLTR2, DAAM2, DAB2, DBX1, DCDC1, DCN, DDC, DDR2, DEPDC1, DHRS3, DIAPH2, DISP1, DLC1, DLK1, DMKN, DMRT3, DNAH5, DNAH9, DOCK2, DPF3, DPY19L1, DRD1, DSC2, DSG4, DSP, DUSP2, E2F8, EBF1, EDAR, EDN3, EDNRB, EFEMP1, EFHC2, EFHD1, EGF, EGFL6, ELF4, ELOVL7, EMILIN2, EMX2, ENTREP1, EOMES, EPAS1, EPCIP, EPHA7, EPHB6, EPSTI1, ERCC6L, ERG, ERICH5, ERMN, ERVMER34-1, ESM1, ETS1, EVA1C, EXOC3L1, EXTL1, EYA4, EYS, F2, F2RL2, F5, FAAH2, FAM107A, FAM110C, FAM114A1, FAM151A, FAM20A, FAM216B, FAM50B, FAP, FAT3, FBN1, FBN2, FEV, FFAR4, FGFBP2, FGFR2, FHIP1A, FJX1, FLRT2, FLRT3, FLVCR2, FMO1, FMO2, FNDC7, FOLR1, FOXA2, FOXL1, FOXQ1, FRMD7, FRMPD1, FSTL1, FXYD5, FYB2, FZD1, FZD8, GALNT10, GALNT12, GALNT15, GALNT5, GALNTL6, GALR1, GBP1, GBP2, GBP4, GBX1, GCNT4, GDA, GDF6, GDF7, GGT5, GHR, GJA1, GLDN, GLIS3, GLRA1, GLRA2, GLT8D2, GMNC, GMPR, GNA14, GNB3, GNG13, GPA33, GPM6B, GPNMB, GPR146, GPR158, GPX8, GRAMD1B, GRAMD2B, GRAP, GREM1, GRIK3, GRM6, GRM8, GSC, GSG1L, GSN, GUCY1A1, GUCY2D, GUCY2F, GXYLT2, H3C12, HAND2, HAS1, HAS3, HES5, HHEX, HHIPL1, HLA-DPB1, HLA-DQB1, HMCN1, HMMR, HMX3, HOXA2, HOXA3, HOXB2, HOXB4, HOXB7, HOXB9, HOXC4, HOXD3, HSBP1L1, HSD11B2, HSD17B2, HSPA6, HSPG2, HTR1E, HTR2C, HTR3A, HTR4, HTRA3, ICAM1, IFNL1, IGF1, IGFBP3, IGFBP7, IGSF1, IGSF10, IGSF21, IHO1, IL13RA2, IL1R1, IL22, INSC, INSM2, IRAK3, IRS4, ISL1, ISL2, ISM1, ISM2, ITGA1, ITGA11, ITGA2, ITGA6, ITGB6, ITIH2, ITIH5, ITM2A, ITPR1, ITPRIPL2, JPH1, KANK1, KCNA1, KCND2, KCND3, KCNH8, KCNJ13, KCNJ2, KCNJ8, KCNK1, KCNQ1, KCNQ3, KCNQ4, KCNS3, KDELR3, KHDC1, KIAA0040, KIAA1217, KIF26A, KIRREL2, KLHDC7A, KLHL30, KLHL35, KLK10, KRT17, KRT18, KRT19, KRT8, KYNU, LAMA1, LAMA2, LAMP5, LARGE2, LAYN, LBX1, LBX2, LCN9, LDLRAD2, LDLRAP1, LGI1, LGR5, LHFPL2, LHX4, LIPM, LLGL2, LMAN1, LMCD1, LMOD1, LMX1A, LOX, LOXL2, LRAT, LRATD2, LRIG3, LRP1B, LRRC2, LRRC55, LRRC8C, LRRC8E, LSR, LTBP1, LUM, LY6G6D, LYN, MAGEC3, MAL2, MAMDC2, MAP3K19, MAP3K5, MAP4K1, MARVELD1, MARVELD2, MASP1, MATK, MATN2, MCIDAS, MCTP1, MDFIC, ME3, MEFV, MEOX1, MFAP4, MITF, MKX, MME, MMP2, MNX1, MOBP, MPZL2, MS4A6E, MSC, MSX1, MT3, MTHFD2, MUC4, MUC5B, MYBPC1, MYBPH, MYC, MYH11, MYH2, MYL1, MYL3, MYLK4, MYO3B, MYOF, MYRIP, NAAA, NAALADL2, NCCRP1, NDST3, NECAB1, NEUROD1, NEUROG1, NFATC2, NFE2L3, NFIC, NGF, NGFR, NHLH2, NID1, NID2, NLRC3, NMBR, NMRK2, NMS, NOG, NOTCH2, NPC1L1, NPHS1, NPR1, NPR3, NPY1R, NRK, NTRK1, NTSR2, NUDT7, OAF, OC90, OCIAD2, OCLN, OGN, OLFM3, OLFML1, OMD, OPRM1, OR2L13, OR2L3, OSBPL10, OTX1, OTX2, P2RX3, P3H2, P4HA3, PABPC4L, PANX3, PAPPA2, PAQR5, PARM1, PARVG, PATJ, PAX1, PAX2, PAX3, PAX6, PAX8, PCARE, PCDH11X, PCDH17, PCDHA11, PCDHB16, PCK1, PCSK6, PCSK9, PDE1C, PDE6G, PDE7B, PDGFRA, PDGFRB, PDGFRL, PEAR1, PEBP4, PEG3, PEX5L, PGA5, PGM5, PHACTR2, PHOX2B, PIEZO1, PIP5K1B, PKHD1L1, PKP2, PLA1A, PLA2G4D, PLA2R1, PLAAT4, PLAC8L1, PLAC9, PLBD1, PLEKHB1, PLOD1, PLPPR4, PLSCR4, PMAIP1, POSTN, POU3F4, PPL, PPM1H, PPP1R1C, PPY, PRAG1, PRDM13, PREX2, PRICKLE3, PRIMA1, PRKG1, PRLR, PROCR, PRR15, PRSS35, PSCA, PTF1A, PTGS2, PTH1R, PTPRC, PTPRT, PVALB, QNG1, RAB38, RAD51AP2, RASA3, RASD2, RASEF, RASGRP1, RASL11B, RASSF10, RASSF3, RASSF6, RASSF9, RAX, RBM20, RBM24, RBM47, RBP7, RBPJL, RBPMS, RD3, REM1, RESP18, RFX4, RGL3, RGS10, RGS20, RGS5, RHBDL3, RIBC2, RLN2, RNF125, RNF148, ROBO3, RPH3A, RPH3AL, RSAD2, RSPO1, RXFP2, S1PR5, SAMD11, SAMD5, SAMD9L, SAMSN1, SBSPON, SCARA5, SCGN, SCRT2, SCUBE2, SDC2, SERPINB1, SERPINB9, SERPINF1, SERPINH1, SGCD, SGMS2, SH3D19, SHISA2, SHROOM3, SIM2, SIRAL2, SIX3, SKAP2, SLC13A4, SLC16A10, SLC16A12, SLC16A6, SLC16A9, SLC1A3, SLC1A7, SLC24A5, SLC26A4, SLC27A2, SLC2A1, SLC31A1, SLC35D3, SLC35F2, SLC35F3, SLC38A4, SLC39A12, SLC44A3, SLC44A4, SLC45A3, SLC4A1, SLC4A5, SLC5A5, SLC6A1, SLC7A6, SLC7A8, SLC9A2, SLCO1A2, SLIT3, SLITRK2, SLITRK6, SMIM43, SMOC1, SMOC2, SMPDL3B, SNAI2, SNTB1, SOD3, SOST, SOSTDC1, SOWAHB, SP5, SP8, SPARC, SPATS2L, SPINT1, SPMIP2, SPON2, SPRR2F, SPTLC3, SPX, SSC4D, SSH3, SST, SSTR5, SSUH2, STC1, STK32B, STRA6, STRIP2, STX11, STX3, SULF1, SULT1E1, SUSD2, SV2B, SYK, SYN2, SYNGR2, SYNPO2, SYPL2, SYT15, SYT17, SYTL1, TAC3, TAF4B, TAGLN, TAL2, TBR1, TBX18, TBX2, TCERG1L, TCF7L2, TEC, TEKT1, TEX15, TFAP2A, TFAP2D, TFCP2L1, TFEC, TFPI, TGFB2, TGFBR2, TGFBR3, THBD, THNSL2, THRB, THRSP, THSD4, TIMP3, TINAGL1, TKTL1, TLX2, TM4SF18, TMBIM1, TMC5, TMC8, TMEM109, TMEM117, TMEM132C, TMEM176A, TMEM176B, TMEM191B, TMEM196, TMEM200A, TMEM235, TMEM255A, TMEM273, TMEM38B, TMEM64, TNFAIP6, TNFRSF11A, TNNC1, TNR, TNS3, TOM1L1, TOX2, TPD52L1, TPO, TRABD2B, TRAF3IP2, TRAPPC3L, TRARG1, TRIL, TRIM14, TRIM38, TRIM63, TRMT9B, TRPC5, TRPM3, TRPV4, TSHZ3, TSPAN19, TSPAN2, TSPAN9, TTLL10, TTN, TTR, TULP1, TXLNB, TXNDC5, TYW1B, TYW3, UBXN10, UGT3A2, ULBP1, USP46, UTS2R, VANGL1, VASN, VCAM1, VENTX, VIT, VSTM2A, VSX2, VTN, VWA5B1, WASHC2A, WDR72, WFDC1, WFDC5, WNT1, WNT2, WNT2B, WNT7A, WNT7B, XIRP2, XK, XKR5, XKR8, ZDHHC23, ZIC3, ZNF185, ZNF385C, ZNF385D, ZNF439, ZNF503, ZNF736, ZNF835, ZP3
Column: GBB-25-e70071-s006.xlsx-Neuron_FDR_05_Log2fold_1-Supplementary_Table_S5_Differentially_Expressed_Genes_in_Neurons

Genes (31): ABCA8, ALX1, CFTR, CLDN1, COL4A3, COL4A4, EPAS1, EYS, F2RL2, H1-0, HAND2, HLA-DPB1, IGF1, KCNQ3, LAMP5, MYBPC1, OTX2, PCDH11X, SH3D19, SIRAL2, STX3, TFAP2D, THNSL2, TMC5, TMEM191B, TNFAIP6, TYW1B, WASHC2A, WNT2B, ZDHHC23, ZP3
Column: GBB-25-e70071-s006.xlsx-DE_gene_NPCs_and_Neurons-Supplementary_Table_S6_Differentially_Expressed_Genes_in_NPCs_and_Neurons

Paper: PMC13642977
